Gene lists read by software from the paper's tables and supplementary files (Rummagene). Names were converted to human gene symbols, whatever the organism studied; row order is not kept.

Genes (10): ADRA1A, RAD17, PDE4DIP, CTSB, ELN, LGALS8, SEMA4D, CPNE1, OPRM1, MUC4
Column: CG-25-41.nxml-Table_2-Gene_Symbol

Paper: PMC10964087
